Paper: PMC7387190
Gene lists read by software from the paper's tables and supplementary files (Rummagene). Names were converted to human gene symbols, whatever the organism studied; row order is not kept.

Column: v1.xml-Table_1-Gene
Genes (14): RUNX1, SRRM4, UVRAG, BTBD7, FAR2, GALNT18, TSPAN5, SFXN4, DLGAP2, KALRN, SEMA3A, PRKG1, TMEM108, CFAP95

Column: v1.xml-Table_2-Unique_Locus
Genes (13): UVRAG, GALNT18, DLGAP2, CFAP95, PRKG1, BTBD7, TMEM108, SFXN4, SEMA3A, TSPAN5, SRRM4, RUNX1, KALRN
